Gene lists read by software from the paper's tables and supplementary files (Rummagene). Names were converted to human gene symbols, whatever the organism studied; row order is not kept.

Genes (31): ATP6V0E2, PDCD6IP, LRRC71, ATP6V1G2, NOP16, ZKSCAN8, GINS1, ABHD16A, ZNF286A, TLR1, CRIP1, MYH9, HSPA9, CRIM1, MAPK12, BCAN, DEPTOR, CHST6, CDK2AP1, PRSS16, JUND, TFDP1, CD9, BCL2L1, RBM8A, CTSB, LRP4, ASF1B, CCNB2, ADISSP, MYO18A
Column: supp_jem.20130736_JEM_20130736_TableS2.xlsx-sig6nolsc_txt-Unnamed_113
Caption: Supplemental Material

Genes (30): BAX, ATP7A, IRF1, DHODH, TNFAIP1, ITFG1, RRP1B, TFDP2, ATXN1, KRAS, CCND1, CIB1, CDK19, SQOR, LPAR2, SEC61A2, EMP1, CST3, C1QC, RCSD1, MYL2, CRISPLD2, BCL3, ASS1, IFI30, HSPD1, BCAP29, ESF1, ATP13A3, CUL4A
Column: supp_jem.20130736_JEM_20130736_TableS2.xlsx-sig6nolsc_txt-Unnamed_114
Caption: Supplemental Material

Genes (30): TNFRSF21, URB1, SHISA5, TES, TGFB1, HOXC6, CRLF3, SPTAN1, BCAP29, ZNF415, ADGRG6, CDC34, TP53TG5, TUFM, MCTP2, ATAD2, BCL7B, ATXN2L, SLC25A38, CDK19, NAB2, BCAS1, IARS1, RETN, CCNE2, CEP83, NQO2, SHTN1, DLAT, CIZ1
Column: supp_jem.20130736_JEM_20130736_TableS2.xlsx-sig6nolsc_txt-Unnamed_115
Caption: Supplemental Material

Genes (30): VSTM2L, HEXA, CFAP410, TNFAIP8, DNAJC11, DRC8, CCNF, TGFB2, CLCF1, RGL4, SOCS6, BCL2, REC8, MNAT1, IDH3A, BCAP31, NAPG, TBC1D9, B2M, ATE1, FLT3, IL11, LCK, SYNM, TRIM34, CDC42, BDNF, MAP2K1, DDAH2, MED27
Column: supp_jem.20130736_JEM_20130736_TableS2.xlsx-sig6nolsc_txt-Unnamed_116
Caption: Supplemental Material

Genes (31): REEP5, TRIM5, PIK3C2A, NIBAN3, IFT74, CDK20, LAMTOR3, SMIM11, RGS16, KLF5, TGFB3, CALM3, EEF1E1, ENDOD1, CDC42EP5, IFNA10, DUOX1, NIN, NCBP2, IL13RA1, YBX3, B3GALT4, BCAS2, MAPRE2, DDRGK1, IFIT1, CLDN1, DNAJC9, ATF6, BET1L, ATP7A
Column: supp_jem.20130736_JEM_20130736_TableS2.xlsx-sig6nolsc_txt-Unnamed_117
Caption: Supplemental Material

Genes (29): KYNU, CRYBG3, TAF4, SACK1C, SMTN, CFAP298, ALPK3, ELOA, BCCIP, MAP2K2, LACTB2, CSF1, CLDN4, B3GAT3, ATG9A, TP53, NDUFV2, CD24, TUBB2A, MYADM, NCALD, BHLHE41, TNFRSF1B, CDH1, GNL3, IGF1R, RRM2, EIF2B4, PLEK
Column: supp_jem.20130736_JEM_20130736_TableS2.xlsx-sig6nolsc_txt-Unnamed_118
Caption: Supplemental Material

Genes (29): TTK, FARP1, IPO5, TIAM1, TRO, B3GNT3, CXCL3, SNX21, CDKN2B, THOC5, CLIC4, AGPAT5, UPK3B, NFKB2, DNASE2, MAP2K3, ISG20, CFB, S100A8, ATN1, EIF4B, KLK1, MTX2, CD4, BCL10, BIN1, PLEKHA2, CSNK1A1, IGF2R
Column: supp_jem.20130736_JEM_20130736_TableS2.xlsx-sig6nolsc_txt-Unnamed_119
Caption: Supplemental Material

Genes (30): TMEM158, EXOSC5, TRIM58, POLA1, CDC16, CEACAM1, ATP10A, IL12A, SLC35F6, NME1, KCNJ2, BAHD1, CCR2, WEE1, CSNK1D, B2M, IGFBP2, RTF2, SH3BP5, BGN, BCL2L1, CNTNAP2, TRIM26, SMARCD3, PARP12, NOL6, VEGFA, ELAC2, MAP2K4, SHMT2
Column: supp_jem.20130736_JEM_20130736_TableS2.xlsx-sig6nolsc_txt-Unnamed_120
Caption: Supplemental Material

Genes (28): ATP11A, ENDOG, BASP1, PDP1, NMT1, CSRP1, ANP32A, ACOT7, SLC31A2, CTSW, GYPE, COL16A1, WDFY2, SOCS3, CEL, BHLHE22, C1QBP, NKX2-3, SLC17A9, WEE2, BAIAP3, MAP2K5, ZNF334, SFMBT1, BCLAF1, BMP1, TDRD7, ZC3HAV1
Column: supp_jem.20130736_JEM_20130736_TableS2.xlsx-sig6nolsc_txt-Unnamed_121
Caption: Supplemental Material

Genes (29): NPC1, NIBAN3, ERCC1, STK39, BAZ2B, IPO4, FOS, COL4A3, ATP11C, IGHMBP2, WNT5A, BAMBI, PRTN3, CLEC4A, GCFC2, ZFP36, CETN2, B3GALNT1, SPINK2, YWHAB, DDX17, HACD1, GCNT4, MAP2K6, CDC20, BMP2K, BHLHA15, CTNNAL1, TMEM50B
Column: supp_jem.20130736_JEM_20130736_TableS2.xlsx-sig6nolsc_txt-Unnamed_122
Caption: Supplemental Material

Genes (29): CDC25A, RHOQ, CX3CL1, ATP2B1, COLGALT2, ZFP36L1, CORO1A, EXOSC4, CAMKMT, EBI3, MAP2K7, CFL1, ABCC10, EOGT, BIN1, IL1B, MX1, C3AR1, YWHAE, BCR, LRP8, SPP1, COL5A1, HBEGF, NRF1, BMP7, MICAL1, BBX, MPO
Column: supp_jem.20130736_JEM_20130736_TableS2.xlsx-sig6nolsc_txt-Unnamed_123
Caption: Supplemental Material

Genes (30): IMPDH2, NOD2, BIRC7, PRRC2A, RIPPLY3, MYO5C, DDX4, THBD, PRIM2, SQSTM1, FABP5, GPRASP1, COPB1, ADSS1, EXOSC5, SWAP70, H1-4, SLC25A39, BMPR1B, YWHAG, CCNE1, BDH1, CDC25B, CXADR, PBXIP1, MYOM2, ATP2B2, XXYLT1, OGT, MAP3K1
Column: supp_jem.20130736_JEM_20130736_TableS2.xlsx-sig6nolsc_txt-Unnamed_124
Caption: Supplemental Material

Genes (30): NIN, UBE2A, RIPOR2, FBL, CHKA, STK17B, CXCR5, YWHAH, CORO2A, BDKRB1, CCNE2, BIRC3, SULF2, POGLUT1, PDAP1, WDR12, ATP2B3, FLNB, INPP1, BRAF, ZNF85, SRSF7, TJP3, BAZ2A, CXCL10, DGKA, S100A6, MAP3K10, CDC25C, CD96
Column: supp_jem.20130736_JEM_20130736_TableS2.xlsx-sig6nolsc_txt-Unnamed_125
Caption: Supplemental Material

Genes (30): YWHAQ, CXCL11, FLNB, BRD2, F13A1, RHOF, CHMP1B, ETHE1, CDC27, BLVRB, FANCM, FMO5, HBEGF, TCN1, ATP5F1D, ITGB1, PTGER2, TWNK, BBS1, NOP14, DGKG, CAVIN1, BDKRB2, PDXK, MAP3K12, NFAT5, TRIM3, CREB3L2, SHISA5, FDXR
Column: supp_jem.20130736_JEM_20130736_TableS2.xlsx-sig6nolsc_txt-Unnamed_126
Caption: Supplemental Material

Genes (29): CYP1B1, ATP6V0B, C7, MAP3K13, ZBED4, SRPK2, BRD4, DKKL1, ERMP1, CRIM1, BDNF, RBKS, CIB1, CDC42, ITPKB, FKBP4, CD93, GNAS, BMP7, YWHAZ, XRCC5, DHRS1, EMP1, DNPH1, FCGR1A, ZNF432, DDX17, PEA15, TFB2M
Column: supp_jem.20130736_JEM_20130736_TableS2.xlsx-sig6nolsc_txt-Unnamed_127
Caption: Supplemental Material

Genes (30): PHLDA1, CDC42EP1, LYRM4, MAP1LC3B, MAP3K14, RHBDF1, CIB2, TENT5A, DNAJC5, RPL17, BCL9, BOK, ATP6V0E1, BRD9, CRISPLD2, CRY1, IVD, BET1L, UQCRQ, BCL2L1, ORAI2, MFNG, ZBTB17, ANAPC1, IFIH1, KLF2, NOMO1, CYP27B1, FXN, PSAP
Column: supp_jem.20130736_JEM_20130736_TableS2.xlsx-sig6nolsc_txt-Unnamed_128
Caption: Supplemental Material

Genes (27): CIITA, MAP3K2, FTSJ3, CYP7A1, DOCK2, LMO7, KRT15, RAB6B, CDC42EP4, BRMS1, SGCE, PTRH2, BPNT1, BCL9L, CRTAP, ATP6V0E2, DUSP6, PITPNB, BCL3, EIF4A1, SLC12A4, CSF1R, MRPL12, DUSP1, UBE3D, RASGRP2, IRF8
Column: supp_jem.20130736_JEM_20130736_TableS2.xlsx-sig6nolsc_txt-Unnamed_129
Caption: Supplemental Material

Genes (26): LIMD2, BCL6, DOCK5, CCN1, BMP2, KRT18, BTBD2, P2RX5, PKN1, CDC45, SESN3, BEX1, BRD4, RNF19A, ARHGEF39, FLOT1, ATP9A, CD93, HLF, DUSP6, MAP3K3, TNC, SRSF10, CRTC3, CKS2, EPS8L1
Column: supp_jem.20130736_JEM_20130736_TableS2.xlsx-sig6nolsc_txt-Unnamed_130
Caption: Supplemental Material

Genes (25): POLE, ART4, DESI1, FZD7, MAP3K4, BCL7B, BMP2K, GNL3, BRF1, FZD6, CKAP4, SLC22A3, IFI44L, NDUFAF4, PNN, CSTB, ALDH2, KRT33B, CDC6, DOCK8, ATRNL1, DUSP6, CEBPD, BTG3, BHLHE40
Column: supp_jem.20130736_JEM_20130736_TableS2.xlsx-sig6nolsc_txt-Unnamed_131
Caption: Supplemental Material

Genes (26): CEBPD, ZNF33B, CLCN3, PCYOX1L, CDC7, LCOR, CTDSPL, BMP6, LGALS1, TNIK, VPS26C, PLCL2, CUTA, MVB12B, E2F8, ATXN1, ANXA4, DUSP6, TOP1, BRMS1, PPAT, HMCES, ABHD6, AGK, MAP3K5, BCR
Column: supp_jem.20130736_JEM_20130736_TableS2.xlsx-sig6nolsc_txt-Unnamed_132
Caption: Supplemental Material

Genes (28): CTNNA1, UBIAD1, LHX2, GADD45G, KLF6, AUTS2, CHCHD4, MAP3K6, CLDN3, PLP2, PILRA, BIRC5, TOR1A, IFIT3, CFL2, LTV1, BET1L, DDIT4, TMEM176B, BRSK1, BNIP2, NUF2, GLIPR1, BIRC2, MTFR2, C11orf24, PPIB, AOPEP
Column: supp_jem.20130736_JEM_20130736_TableS2.xlsx-sig6nolsc_txt-Unnamed_133
Caption: Supplemental Material

Genes (28): KLF6, CELF4, CTPS1, CDCA2, MAP3K6, BEX4, PPP1R8, DDX18, ZNF14, KLHDC4, CLDN7, LTB, CAMK2N1, C8orf33, SLC22A3, MAP3K7, BIRC3, ZNF286A, FKBP1B, LPCAT4, TYROBP, FCGR1A, DUSP22, GADD45GIP1, BNIP3L, LIPA, HOXA5, CCDC171
Column: supp_jem.20130736_JEM_20130736_TableS2.xlsx-sig6nolsc_txt-Unnamed_134
Caption: Supplemental Material

Genes (27): CTSH, DDX47, EML4, EHD1, G0S2, MAP1S, B3GALNT1, CLIC1, CDCA3, LSM2, LILRB2, ALCAM, UTP23, AK8, BGLAP, TAB1, GART, PPP2R2A, BPTF, RAB4A, MTIF2, PCOLCE2, CD72, PFKP, CRELD2, NACC1, ERG28
Column: supp_jem.20130736_JEM_20130736_TableS2.xlsx-sig6nolsc_txt-Unnamed_135
Caption: Supplemental Material

Genes (28): CLMN, EBI3, USO1, GJA1, MYD88, BRI3, KANK2, CA11, THEM6, TAB2, TIGD5, SSR4, GPATCH2L, PRDX2, S100A6, CYB5R1, P3H3, B3GNT5, RIGI, BRD9, HCK, GPRASP3, CDCA5, FDPS, AQR, BTBD2, LTA4H, ZBED2
Column: supp_jem.20130736_JEM_20130736_TableS2.xlsx-sig6nolsc_txt-Unnamed_136
Caption: Supplemental Material

Genes (29): TLR2, PRKAG2, RANGAP1, RCN2, DIABLO, GOLGA8B, SLC12A8, FOS, B3GNT6, MYCBP2, HAL, LTBP1, IL15RA, BTG2, CDCA7, RETREG1, CXXC5, CLSTN1, CLIP2, GLO1, FAM110B, BRI3, CABP2, MAP3K8, MOGS, SLIRP, BTC, PRKDC, EIF4G3
Column: supp_jem.20130736_JEM_20130736_TableS2.xlsx-sig6nolsc_txt-Unnamed_137
Caption: Supplemental Material

Genes (28): PSMA1, MAP4K1, TRMT61A, SESN1, BSG, MEGF9, PLAAT4, PSIP1, ELMO1, SPOUT1, BTRC, CABYR, MTERF2, DIAPH1, B3GNT7, DBI, DCLRE1C, CMAS, BMPR1B, HERPUD1, PHYH, CDCA8, LYN, TLR8, DTL, BTG3, PIM1, UNG
Column: supp_jem.20130736_JEM_20130736_TableS2.xlsx-sig6nolsc_txt-Unnamed_138
Caption: Supplemental Material

Genes (29): HECA, ASGR2, LRMDA, CCT2, KLF5, CACNA1G, CCDC85B, CMIP, FABP5, CDCA7, CDH24, EML5, DMAC1, MAP4K2, B4GALT1, BRD2, DCTD, INF2, FAM3C, PTPRCAP, PSMA3, S100A8, BTRC, FBP1, GRWD1, M6PR, MRTO4, BIRC3, COQ3
Column: supp_jem.20130736_JEM_20130736_TableS2.xlsx-sig6nolsc_txt-Unnamed_139
Caption: Supplemental Material

Genes (27): PTPRO, RPF2, TRMO, C1R, TNFAIP2, TEX2, MAP4K3, NCKIPSD, ALDOC, ABCA1, P4HB, CDK7, BRD4, XK, DDB2, SFN, PSMA5, CAMK1, ATP5MJ, B4GALT6, UTP14A, MAOB, GSPT1, ENTPD1, CMPK1, CCND2, PTPN22
Column: supp_jem.20130736_JEM_20130736_TableS2.xlsx-sig6nolsc_txt-Unnamed_140
Caption: Supplemental Material

Genes (27): PDIA3, BZW1, PSMA6, GALNT7, MAPK1IP1L, GTF2H4, DDX42, TIPE3, MAP2K3, NUP214, MAP4K4, GATA2, CAPS, TFPI2, ETS1, CDKL5, B4GALT7, RCC1, BCL11A, BRF1, NTMT1, COL4A2, ZNF195, CNN3, UTP14C, TAF1D, CACUL1
Column: supp_jem.20130736_JEM_20130736_TableS2.xlsx-sig6nolsc_txt-Unnamed_141
Caption: Supplemental Material

Genes (28): MAN2A1, ATAD2, BRMS1, ATP2B1, PSMB1, SCPEP1, ZNF823, CDKN1B, ADIRF, BACE1, MAPK1, CNNM3, UTP14A, ICAM1, HSD17B8, RPN1, TNFRSF10B, PTGS2, SMPDL3A, MCM3, VSIR, RIGI, PRMT2, CARD14, GUK1, ETS2, CNTLN, AHSP
Column: supp_jem.20130736_JEM_20130736_TableS2.xlsx-sig6nolsc_txt-Unnamed_142
Caption: Supplemental Material

Genes (26): TNFRSF14, PLK4, CARD8, BSCL2, UAP1, EVI2A, SERPINI1, CDKN2C, CCNY, PDCD4, BACH1, CA11, IDE, ZNF506, DMP1, FOS, BBOF1, NDUFB7, DECR1, NBEAL2, MEOX2, C10orf71, COMMD7, CDCA8, MAPK10, PSMC1
Column: supp_jem.20130736_JEM_20130736_TableS2.xlsx-sig6nolsc_txt-Unnamed_143
Caption: Supplemental Material

Genes (30): CHD7, SYNE3, KNL1, COQ8A, ACOT9, MAPK11, MALL, PSMC3, RSAD2, BST2, PPP1R14B, DECR2, CDKN2D, LSG1, COMTD1, H2BC5, RNF130, GZMB, PPP4R3B, NCF4, VSTM4, TRAF3IP2, DNAJA3, BACH2, MFNG, FLVCR2, SLF1, EVI5, CD48, MFAP1
Column: supp_jem.20130736_JEM_20130736_TableS2.xlsx-sig6nolsc_txt-Unnamed_144
Caption: Supplemental Material

Genes (28): MIF, HSP90B1, TREML2, BTBD2, FCHSD1, HMGN3, NPRL3, DNAJB9, UBA7, AKTIP, RCN2, COPS6, CAD, SLIRP, PSMC5, MAPK12, IFIT1, BAG1, DHDDS, CDKN3, SCFD1, HEY1, IDH1, NRDE2, CAV2, HARS1, TIAM1, RGS2
Column: supp_jem.20130736_JEM_20130736_TableS2.xlsx-sig6nolsc_txt-Unnamed_145
Caption: Supplemental Material

Genes (29): SMTN, CDR2, BAG5, NETO2, DNAJC1, COPS8, TOP2A, HINT1, CDKN1A, MKI67, RBPMS, FLOT1, R3HDM4, FRMD6, BTG2, DHRS1, CAMKK2, CCDC22, MAPK13, TRIM9, WDR74, ARL13B, TNFRSF13B, CDK8, MIDEAS, HDGF, PSMC6, VRTN, RAB31
Column: supp_jem.20130736_JEM_20130736_TableS2.xlsx-sig6nolsc_txt-Unnamed_146
Caption: Supplemental Material

Genes (25): CARD8, PSMD1, TLCD3A, TSPAN6, COQ7, DNAJC3, MAPK14, CCK, TMEM259, BTBD8, EMC7, BAHD1, CENPA, TUBAL3, LRRC74A, SLC9A1, ZNF264, DHRS2, MEAK7, DCBLD2, FMO5, PIGP, MMP12, FABP5, EVI2A
Column: supp_jem.20130736_JEM_20130736_TableS2.xlsx-sig6nolsc_txt-Unnamed_147
Caption: Supplemental Material

Genes (25): ANXA5, CENPE, MAPK3, CCR10, LY86, CORO1C, PSMD11, C1GALT1, SPATS2L, MMRN1, PRMT2IP, SOBP, DIAPH1, FASTKD2, DUSP5, FOSB, HS6ST3, VAV3, CCNB1IP1, BBOF1, ADGRB2, ABCG1, TMEM258, MTM1, COL8A2
Column: supp_jem.20130736_JEM_20130736_TableS2.xlsx-sig6nolsc_txt-Unnamed_148
Caption: Supplemental Material

Genes (25): BCL2, PXMP2, SLC40A1, DNMBP, ANXA3, ZNF236, P2RY13, COX5B, MAPK7, CCR6, MPI, PSMD14, PNMA2, CENPF, FCGR2B, DAW1, CCDC197, BAMBI, MOSMO, FOXP1, ARHGAP12, INAVA, CDK20, MEF2A, DIAPH2
Column: supp_jem.20130736_JEM_20130736_TableS2.xlsx-sig6nolsc_txt-Unnamed_149
Caption: Supplemental Material

Genes (29): SZRD1, LAT, MRPL19, CYB5A, RBM4B, PYGL, PROSER1, FRMD4B, CEBPA, HID1, SERPINB4, SRM, DNTTIP2, HSPD1, PHF10, CCT2, FGL2, JUNB, HK2, NSD2, CD151, MAPK8, BARD1, VPS9D1, COX6A1, PSMD4, COQ8A, ACAP3, LY75
Column: supp_jem.20130736_JEM_20130736_TableS2.xlsx-sig6nolsc_txt-Unnamed_150
Caption: Supplemental Material

Genes (26): EPSTI1, HEXA, CCT3, CD1E, SMG7, CXCL2, PWP1, KIF2C, CD1C, MEIS1, IL17RB, ALS2CL, INO80C, DOCK3, CACNA1A, GPATCH2L, MTA1, HSPE1, HID1, GNPTAB, BASP1, CRB3, MAPK8IP1, STXBP4, CEP55, RAD54B
Column: supp_jem.20130736_JEM_20130736_TableS2.xlsx-sig6nolsc_txt-Unnamed_151
Caption: Supplemental Material

Genes (29): PRKCQ, ALAS1, DR1, CCT5, MAPK8IP2, S100A12, TMEM222, CACNA2D2, SCPEP1, PHLDA2, SMC4, CASK, TENT5C, QSOX1, CD22, ICAM4, BAG6, FXYD2, MYDGF, DMWD, PPCDC, ZNF655, PCOLCE2, STMN3, CRLF3, KCTD3, SMG6, CATSPERB, MYH7
Column: supp_jem.20130736_JEM_20130736_TableS2.xlsx-sig6nolsc_txt-Unnamed_152
Caption: Supplemental Material

Genes (29): MSRB1, RCAN1, TCF12, IGSF8, CS, R3HDM4, CALCRL, CD68, RAB1A, SOCS1, CCT6A, NPC1, MYH9, MAPK1IP1L, MAPK8IP3, GAB3, MFNG, ZNF683, RECQL, CCNJL, RCL1, CFLAR, BAZ1B, NIBAN1, BCOR, DNAJB4, PILRA, MYDGF, IGDCC4
Column: supp_jem.20130736_JEM_20130736_TableS2.xlsx-sig6nolsc_txt-Unnamed_153
Caption: Supplemental Material

Genes (30): IL1A, ZBTB20, CCT7, ZMYND8, TAOK3, FARSB, PPIC, C19orf18, DNAJB9, CAMK1D, C1QL1, CSTB, ZNF428, EDRF1, FLVCR2, CHAF1A, BBS2, DSTN, CD7, CDKN1C, RAB27A, IL33R, CST3, HBA1, GDI1, MYO5A, MLLT3, MAPK9, LILRA2, UBL4A
Column: supp_jem.20130736_JEM_20130736_TableS2.xlsx-sig6nolsc_txt-Unnamed_154
Caption: Supplemental Material

Genes (28): CTNNA1, SPATA13, TMEM259, RAB4A, UBE2K, DNAJC1, PRKD2, RAB26, NAB2, CD8B, GNG12, CHAF1B, HAUS4, PPDPF, ZAP70, MAPKAPK2, KARS1, PTPRE, CTSH, XPO5, ADCY3, MEPCE, CD320, GMFG, IL13RA1, PTHLH, MREG, CAMK2D
Column: supp_jem.20130736_JEM_20130736_TableS2.xlsx-sig6nolsc_txt-Unnamed_155
Caption: Supplemental Material

Genes (24): GRAMD2B, ABCB10, DTNA, FPR1, LSG1, ADISSP, TNFRSF10B, SPTBN1, CAMK2G, FKBP9, CHEK2, MTMR11, NCBP2, TET2, MAPKAPK3, SPATS2L, IL6, CDC42SE1, SZRD1, POLR1G, CTSB, BCKDK, C1orf116, GMIP
Column: supp_jem.20130736_JEM_20130736_TableS2.xlsx-sig6nolsc_txt-Unnamed_156
Caption: Supplemental Material

Genes (26): VEGFA, CTSD, ANTXR2, GNPDA2, FECH, TMEM167B, RABGGTB, CGN, CAMKK1, IGLL1, LIN7B, ICAM1, DNMBP, NME1, BCL2, ANTKMT, CDK5R2, ERO1A, CD163, MAPKAPK5, DBNDD2, RNF207, CSGALNACT1, LAP3, ABCB10, DEFA4
Column: supp_jem.20130736_JEM_20130736_TableS2.xlsx-sig6nolsc_txt-Unnamed_157
Caption: Supplemental Material

Genes (27): GNS, MAPT, NOLC1, OSBP2, CDKN1C, BCL2L11, C1orf122, CDCA7, CAMSAP1, FRAT1, NDC1, CSF1R, RBBP6, CIITA, PADI2, FYN, VPS9D1, C2CD2, TRIM37, COX7C, DONSON, TMEM176A, NIBAN1, DUSP3, VEGFA, TLE1, CTSV
Column: supp_jem.20130736_JEM_20130736_TableS2.xlsx-sig6nolsc_txt-Unnamed_158
Caption: Supplemental Material

Genes (27): USP18, TINF2, IL2RG, CAPG, CDCA7L, FBXO9, CDKN2B, PROS1, TTC39A, RND3, LCK, CIT, DUSP4, TREM1, VPS26C, SMG6, CHRDL1, NR1D2, MAX, LYAR, GPD2, MAB21L3, BCL7B, TM6SF1, CTSZ, NPR3, SIRAL2
Column: supp_jem.20130736_JEM_20130736_TableS2.xlsx-sig6nolsc_txt-Unnamed_159
Caption: Supplemental Material

Genes (28): CAPN5, C19orf33, CREB5, NSL1, MUL1, CASP1, IL18R1, KIAA0930, NR3C1, TBL1XR1, MEF2C, DUSP5, LGALS8, CTTN, NIBAN3, MND1, DSG2, EPB41L4B, CKAP2, CDK4, DNMBP, IGL, CD1D, RPL35, GABPB2, MIF, GPSM3, BMAL2
Column: supp_jem.20130736_JEM_20130736_TableS2.xlsx-sig6nolsc_txt-Unnamed_160
Caption: Supplemental Material

Genes (29): CKAP5, WLS, RPS6KA3, CDC20, NIBAN1, GDI1, DST, BCOR, ERP29, MKRN2, ANXA1, DUSP6, CDKL1, CUL2, RRAGD, CHD7, CAPNS1, PHACTR2, FBXW10B, TAL1, MKNK1, PLAUR, MPC1, NR4A3, ATP8B4, C5AR1, GRINA, SRARP, FZD5
Column: supp_jem.20130736_JEM_20130736_TableS2.xlsx-sig6nolsc_txt-Unnamed_161
Caption: Supplemental Material

Genes (27): HMG20A, LAMTOR2, CASP12, ARAP1, CKS1B, DUT, MKNK2, ATP2A3, MED23, ODR4, ANXA4, CTSH, E2F4, RUNX1, GSN, MON1A, CEBPA, C1orf159, DONSON, CCDC185, RPS6KB1, CLEC5A, CXADR, NUBP1, LPCAT3, BCORL1, MMD
Column: supp_jem.20130736_JEM_20130736_TableS2.xlsx-sig6nolsc_txt-Unnamed_162
Caption: Supplemental Material

Genes (29): E2F5, RUNX1, TENT5A, CXCL16, DEPDC7, ZFP36, CEBPZ, DNASE2, MOS, S100A11, MYEF2, PTPRCAP, BFSP1, ME3, CKS2, C1orf56, WIZ, PDE6C, IBA57, DYSF, CSAD, MNS1, N4BP2L1, GSTK1, NIBAN1, TMCC2, NUP153, CASP4, C5
Column: supp_jem.20130736_JEM_20130736_TableS2.xlsx-sig6nolsc_txt-Unnamed_163
Caption: Supplemental Material

Genes (25): CHTOP, S100A13, E2F4, C1QL1, NUP93, CLSPN, HDHD5, GPATCH4, CRISPLD1, ILRUN, BIN1, PACC1, NUP153, CAV2, CKS1B, NEFL, LETM1, AMDHD2, MYCT1, EDEM1, SEC24D, NFIB, MRAS, MRPL38, CYB561
Column: supp_jem.20130736_JEM_20130736_TableS2.xlsx-sig6nolsc_txt-Unnamed_164
Caption: Supplemental Material

Genes (27): EGFR, STOM, ASGR2, H1-0, CNIH4, CGREF1, LINS1, EPSTI1, FRMD4B, VEGFA, TRMT6, CBFA2T2, MYC, BIVM, GKAP1, SRSF4, CHTOP, FAAP20, PXDC1, PRPF6, UTP4, TGS1, SHTN1, MRPL47, OAS3, CYB5B, ECHDC3
Column: supp_jem.20130736_JEM_20130736_TableS2.xlsx-sig6nolsc_txt-Unnamed_165
Caption: Supplemental Material

Genes (26): EFNA1, CYB5R3, CHN1, MRPL50, ODC1, CARNMT1, C1QBP, RRP15, SLC27A3, CNN2, GIMAP5, SRSF9, PTHLH, BLMH, ITSN1, PPDPF, CBY1, CPLANE2, CDC45, CCDC102A, EGLN3, PLAC8, NF1, OLFM4, PHLDA2, KCTD20
Column: supp_jem.20130736_JEM_20130736_TableS2.xlsx-sig6nolsc_txt-Unnamed_166
Caption: Supplemental Material

Genes (28): RPE, CYCS, TMEM243, TYROBP, SPATA13, HCFC1R1, CAPRIN2, PAPPA, CHPF, FAM168A, BLVRA, SFXN4, LRRC71, SHB, KCTD12, NIP7, SC5D, EGFR, CEP112, ZNF236, EGR1, GPR65, PLAUR, NFATC2, LAT, COL7A1, MRPS18B, RBCK1
Column: supp_jem.20130736_JEM_20130736_TableS2.xlsx-sig6nolsc_txt-Unnamed_167
Caption: Supplemental Material

Genes (25): CDC14A, CHRD, EHBP1L1, CYP1B1, CTSG, VPS13C, SLC25A39, NPM1, MRPS5, THEM6, HCLS1, NOL4L, NFATC4, CCDC91, NAMPT, DBNDD2, ELK3, C1QA, CENPN, COQ6, SHC1, KCTD15, SLC2A6, MTUS1, PNPT1
Column: supp_jem.20130736_JEM_20130736_TableS2.xlsx-sig6nolsc_txt-Unnamed_168
Caption: Supplemental Material

Genes (28): EHD4, IGSF6, DDRGK1, SSR4, RRP1, CCL27, CHRNA1, ABCA1, C2, IL31RA, EHD1, PTPN6, GEMIN5, VEGFA, CPNE8, BBLN, ALDH1B1, SGK3, SAV1, PUF60, CGREF1, NFKB1, BMP2, ERGIC3, IL15, MTHFD1, KCTD15, PCBD1
Column: supp_jem.20130736_JEM_20130736_TableS2.xlsx-sig6nolsc_txt-Unnamed_169
Caption: Supplemental Material

Genes (27): ZFP1, SSR2, CHCHD4, BMPR1A, NFKB2, SGPP1, CRK, ALOX5AP, TAF1D, MYC, TSPO, SLC25A13, CFAP410, EIF2AK2, EIF2AK1, LST1, CCL4, TP53TG5, UBALD1, DACH2, RBCK1, PCNA, TUBA4A, RRAS, CHRNA10, MVB12B, RICTOR
Column: supp_jem.20130736_JEM_20130736_TableS2.xlsx-sig6nolsc_txt-Unnamed_170
Caption: Supplemental Material

Genes (28): RNF213, PCSK2, HNF4A, CCNL2, EIF3K, NCBP2, CD55, CNPPD1, MAFB, CHCHD6, NGF, LUC7L3, CLEC4D, VSTM2L, ATAD2, SERPINB1, EIF2AK2, VAMP5, CXXC5, RAB5IF, CHRNB2, BOC, KMO, PGLS, ANKMY2, CACFD1, TMEM53, SLC7A6
Column: supp_jem.20130736_JEM_20130736_TableS2.xlsx-sig6nolsc_txt-Unnamed_171
Caption: Supplemental Material

Genes (26): FAXDC2, KLF10, DBI, CHST1, CA5B, ELF4, CRYBA1, PKIB, COA4, COQ8A, ETS1, NDUFAF1, AGO2, PDGFB, CSF3R, BOK, TOR1AIP1, NLK, TOP2B, SACK1C, SMAD3, CFP, HNRNPA2B1, TIAM1, ZNF703, APMAP
Column: supp_jem.20130736_JEM_20130736_TableS2.xlsx-sig6nolsc_txt-Unnamed_172
Caption: Supplemental Material

Genes (26): DBNDD2, CHDH, ILRUN, SPATA25, HOXA10, CXCR4, LILRA3, EIF2S1, NR4A1, CACNA1H, CD86, PDHA1, NDUFV1, ERP44, CD24, ELL2, SMARCA4, DDX46, LHFPL2, NETO2, KCTD12, BPNT1, DCTN3, EYA2, F11R, CHST13
Column: supp_jem.20130736_JEM_20130736_TableS2.xlsx-sig6nolsc_txt-Unnamed_173
Caption: Supplemental Material

Genes (27): PGAM1, CIT, EIF3J, DCLRE1B, ENC1, ERBB3, HOXA3, THEM6, TBXAS1, CHID1, CFAP61, ADM, SNRPA1, IRF7, CACNG4, NMNAT3, ATP2B1, AAR2, CTCF, SORL1, NRAS, BRCC3, SINHCAF, CRISPLD2, LBP, DCUN1D5, CD27
Column: supp_jem.20130736_JEM_20130736_TableS2.xlsx-sig6nolsc_txt-Unnamed_174
Caption: Supplemental Material

Genes (26): CXXC5, ADISSP, ENPEP, EIF3H, CPNE3, CD274, DUSP22, C2CD5, NTF3, DDA1, PIERCE1, SCAMP3, BRD3, PGK1, SLC7A7, NHP2, SNRPD3, CIZ1, HOXA5, CADPS2, SCLT1, FERMT1, IL33R, TMEM41B, CTNNA1, CHST5
Column: supp_jem.20130736_JEM_20130736_TableS2.xlsx-sig6nolsc_txt-Unnamed_175
Caption: Supplemental Material

Genes (26): MYCBP, PLEK, UTP4, CKAP4, BRD4, SNRPF, FCHSD1, KRAS, LPAR6, TIMELESS, BBLN, EPAS1, NOLC1, HOXA9, CALM3, SH3BGR, CSGALNACT2, DDIT4, CD2AP, CLCN4, LAPTM4B, ANKH, ELF4, NTF4, CTNND1, RTF2
Column: supp_jem.20130736_JEM_20130736_TableS2.xlsx-sig6nolsc_txt-Unnamed_176
Caption: Supplemental Material

Genes (26): SAXO6, NTRK1, KLRG1, EPHA2, ELK3, CLDN23, CSAD, CD44, CACFD1, PLXNA2, BRD7, DDR1, PLK2, DYM, HPCAL1, CALR, PLXDC2, ATR, CLCN4, NPM3, APP, SOX4, NKAIN4, SESTD1, EHD4, CXCL14
Column: supp_jem.20130736_JEM_20130736_TableS2.xlsx-sig6nolsc_txt-Unnamed_177
Caption: Supplemental Material

Genes (27): TSHZ1, VEZT, CD72, CYB5R2, SQSTM1, CD48, MECR, CLCN7, STX2, TXNDC11, CALU, TGFBR2, CLDN5, CA11, CAMK2G, TRIM22, NLGN1, TSPEAR, BRF1, NTRK2, ERGIC3, SLC16A7, DECR2, PMPCA, ELK4, LILRB1, IGF2R
Column: supp_jem.20130736_JEM_20130736_TableS2.xlsx-sig6nolsc_txt-Unnamed_178
Caption: Supplemental Material

Genes (27): AP3S1, PAK1, CLDN11, RRP1, SCFD2, CD81, PARD3B, BRI3, YBEY, CALR, CA8, CLEC11A, ABCC5, CAMK2G, MTCL1, EBP, ELL2, TLR8, SRM, DEDD, TMEM184B, PLA2G7, LIMA1, PMS2, HMGA2, TSHZ1, NRP1
Column: supp_jem.20130736_JEM_20130736_TableS2.xlsx-sig6nolsc_txt-Unnamed_179
Caption: Supplemental Material

Genes (27): POU2F2, BRI3BP, DSCC1, SLC35F6, TULP3, SIRPB1, LGALS1, SSR1, OGFRL1, PAK2, NSUN2, C21orf58, SPINT1, UAP1, HNRNPH1, CD82, CADM1, EGFL7, UBE2C, DEGS1, DCAF4, CAP1, CLN6, EPS8, EMP1, ABCB10, CAB39L
Column: supp_jem.20130736_JEM_20130736_TableS2.xlsx-sig6nolsc_txt-Unnamed_180
Caption: Supplemental Material

Genes (24): CLTA, DGAT2, ERCC1, DYNC1LI2, PPARA, TDRD7, NUDT5, MGAT4A, BCOR, ENC1, PDE6D, CABIN1, BRWD1, PDGFA, CAPN1, RORA, SOWAHC, CLNS1A, SSRP1, CBX5, CD86, IL10RB, DCTN6, G0S2
Column: supp_jem.20130736_JEM_20130736_TableS2.xlsx-sig6nolsc_txt-Unnamed_181
Caption: Supplemental Material

Genes (26): ERLEC1, ENPP1, IL15, MPZL2, SERPINB1, RGPD5, GBP4, PDGFB, IL17RB, CNKSR2, CD14, NUP37, CACNA2D2, ADA2, SALL2, PPBP, CAPN2, DHCR24, CD96, MYLIP, STIP1, PLAAT3, CST7, HCFC2, DEPDC1, MYH11
Column: supp_jem.20130736_JEM_20130736_TableS2.xlsx-sig6nolsc_txt-Unnamed_182
Caption: Supplemental Material

Genes (27): TSPOAP1, DET1, OAT, CD99L2, DHCR7, CNOT2, ENTPD6, RAB38, DOK3, GSTM2, TLR2, CAPN5, IL15, FGF11, CCDC174, PRKDC, IL17RB, PPBP, IL7, C4A, HNF4A, PDGFRA, CADPS2, BTAF1, EXO1, TAF7, COASY
Column: supp_jem.20130736_JEM_20130736_TableS2.xlsx-sig6nolsc_txt-Unnamed_183
Caption: Supplemental Material

Genes (27): DHX32, COG2, AS3MT, ING3, TAX1BP3, DNPH1, PDGFRB, OXCT1, PVR, CDC42SE1, ZNF749, CALCOCO1, AFDN, DEXI, NACC2, KIF20B, CYRIA, CLDND1, CAPN9, PDIA6, CNOT3, EPAS1, THAP1, PROS1, PHF10, F12, RMND5B
Column: supp_jem.20130736_JEM_20130736_TableS2.xlsx-sig6nolsc_txt-Unnamed_184
Caption: Supplemental Material

Genes (26): FN1, TCEA1, KLK8, COG8, PA2G4, KIF16B, CD33, EPB41L3, NKAPL, CNOT4, FABP5, CDC42SE2, CFD, CXCR4, NOP14, ESRP2, IQGAP1, LONP1, ADRA1D, INTS6L, PLK4, PLA2G10, CAPZB, BTG3, RORA, CALM3
Column: supp_jem.20130736_JEM_20130736_TableS2.xlsx-sig6nolsc_txt-Unnamed_185
Caption: Supplemental Material

Genes (24): HSPB1, IKZF2, ITGAE, AKAP12, CARD14, FXYD5, PSMB5, DHFR, MYADM, CALU, RUNX2, PLA2G12A, CALR, COL2A1, POLR1E, TXNDC15, POPDC1, COMMD5, EPHA1, CDCP1, TEAD4, MRAS, FADS1, TNFAIP2
Column: supp_jem.20130736_JEM_20130736_TableS2.xlsx-sig6nolsc_txt-Unnamed_186
Caption: Supplemental Material

Genes (25): EPHA2, ITGAV, SMIM29, TFRC, PARM1, CALU, FADS3, CDKN1C, AKAP12, ADO, PCNA, DHFR2, IL16, BIRC5, CARS1, BST1, CPLX2, NANOG, PLA2G12B, PLAUR, RGL1, COPS3, SHANK3, TRIO, PTGS1
Column: supp_jem.20130736_JEM_20130736_TableS2.xlsx-sig6nolsc_txt-Unnamed_187
Caption: Supplemental Material

Genes (29): RPN1, ITGB5, BEND3, PFDN2, LAMP3, PLA2G1B, HSD17B11, AK4, CXCL5, PTMA, EPHB6, CPNE4, ADTRP, DNAJB1, CASP3, FAF1, CLK1, SLCO3A1, C7, CAPN1, BEND7, CDKN2D, ZNF367, ABLIM1, CRTAP, CEP83, TGFB2, XYLB, IL1RN
Column: supp_jem.20130736_JEM_20130736_TableS2.xlsx-sig6nolsc_txt-Unnamed_188
Caption: Supplemental Material

Genes (27): DNAJB6, FAM241B, FAM13A, DHX8, FOXO3, PTPRZ2, ZNF275, TGFBI, PLA2G2A, NANS, ORAI2, TSPAN14, CENPT, PRCC, POLR1G, PHB1, SNX14, JAG2, CAPN2, TTC9, YBX3, CEBPB, TSC22D1, C6orf141, CAST, ERCC1, CPO
Column: supp_jem.20130736_JEM_20130736_TableS2.xlsx-sig6nolsc_txt-Unnamed_189
Caption: Supplemental Material

Genes (27): SFXN4, C8G, PLXNC1, RPGR, PITRM1, DKC1, JMJD1C, ARAP1, MPPED2, ERO1A, CSK, MYO18A, RBM25, DLST, FAM171A1, KIAA0513, ACVR1B, BOLA2, TSPAN5, DNAJC10, FAM3C, CAPN5, CAV1, SMIM8, PLA2G2D, CPT1A, STIL
Column: supp_jem.20130736_JEM_20130736_TableS2.xlsx-sig6nolsc_txt-Unnamed_190
Caption: Supplemental Material

Genes (23): CYRIA, CPT1C, RUNX3, ANAPC1, PLA2G2E, MNDA, CEP68, TIAL1, ETHE1, NFKBIA, DNAJC5, JDP2, CAV2, PNPLA7, SLC25A36, CAPNS1, TSPAN5, GLUL, FAM107B, TBXAS1, RBMX, AKIRIN2, POLA2
Column: supp_jem.20130736_JEM_20130736_TableS2.xlsx-sig6nolsc_txt-Unnamed_191
Caption: Supplemental Material

Genes (28): ZNF273, CARD14, CBX4, RABL6, HACD1, POLDIP2, PTGS2, CD274, SFR1, PFN4, CR1, CHKB, FAM50A, MFHAS1, TMED9, ETS2, SPTB, TMEM242, CNN3, CD82, CTPS1, DNPEP, BCL11A, RBP3, AP3M2, PLA2G2F, HBD, HMG20B
Column: supp_jem.20130736_JEM_20130736_TableS2.xlsx-sig6nolsc_txt-Unnamed_192
Caption: Supplemental Material

Genes (27): PDE7A, RET, PARD3B, NIBAN2, POLE3, CRTAM, PLA2G3, HMGA2, BACE1, ASCC2, LRP1, KLF5, DPP4, BCL2L11, GJB3, CBX5, GAREM1, TOP1, CHM, ZBTB44, ETV6, CUEDC2, GUSB, CAST, TCF12, MCOLN2, NSMCE4A
Column: supp_jem.20130736_JEM_20130736_TableS2.xlsx-sig6nolsc_txt-Unnamed_193
Caption: Supplemental Material

Genes (25): TRIO, MICU1, CHRNB1, DST, DLGAP5, CCND2, LAPTM4B, SAMD1, SLC25A17, PLA2G4A, SEC61G, MBTD1, SAT1, SLC11A1, CAPN2, MPZL2, EMSY, CRYGD, CARD19, FBXW2, CUL4A, CC2D1A, POLR2L, NUS1, RFX3
Column: supp_jem.20130736_JEM_20130736_TableS2.xlsx-sig6nolsc_txt-Unnamed_194
Caption: Supplemental Material

Genes (24): NIPA1, CEP85, FCHSD2, TXLNG, RAB27A, CSNK1G1, LAPTM5, EXT1, TRPV6, HACD3, CHST7, DUSP18, UTP4, LGALS2, RPA1, REEP4, TIAM2, COQ8A, SAMSN1, POLR3K, GBP2, CENATAC, CBX4, PLA2G5
Column: supp_jem.20130736_JEM_20130736_TableS2.xlsx-sig6nolsc_txt-Unnamed_195
Caption: Supplemental Material

Genes (27): RTN1, FAM120A, FEZ2, SYNE2, DST, TRIM36, CC2D1A, NIN, DMTF1, NCAN, GTPBP3, TUFM, RPL17, LASP1, FAM162A, CYC1, KIAA1549L, CABP1, CCND1, EXT2, CIC, PLA2G6, BASP1, NTF4, BUB1B, PPAT, CDKN3
Column: supp_jem.20130736_JEM_20130736_TableS2.xlsx-sig6nolsc_txt-Unnamed_196
Caption: Supplemental Material

Paper: PMC3892968 (part 3 of 10)
